Gene lists read by software from the paper's tables and supplementary files (Rummagene). Names were converted to human gene symbols, whatever the organism studied; row order is not kept.

Genes (26): TRPM6 TRPV6 TRPM3 TRPC5 TRPC4 TRPV2 TRPV4 TRPV3 TRPM5 TRPM2 TRPV1 COL9A2 TRPV5 TRPM7 NEIL3 TRPC6 TRPM4 GAPDH TRPC7 TRPC1 TRPM8 TRPA1 TRPM1 TRPC3 PSMC3IP SPC24
Column: dddt-19-2533.nxml-Table_1-Gene

Paper: PMC11972583
